Paper: PMC10904854
Gene lists read by software from the paper's tables and supplementary files (Rummagene). Names were converted to human gene symbols, whatever the organism studied; row order is not kept.

Column: 41467_2024_45826_MOESM1_ESM.pdf-1-Protein; 41467_2024_45826_MOESM4_ESM.xlsx-Fig3a_b_e_h-Fig3a
Genes (17): ACTL6A, FBXO28, BIN1, SNIP1, TBP, KAT2A, NFYC, PIM1, PFDN5, MYCBP, RPL11, SKP2, RUVBL2, HBP1, RCHY1, TRRAP, NFYB

Column: 41467_2024_45826_MOESM4_ESM.xlsx-Suppl_Fig13-Suppl_Fig13f
Genes (5): MAX, WDR5, PPP1R10, BIN1, TBP
